Gene lists read by software from the paper's tables and supplementary files (Rummagene). Names were converted to human gene symbols, whatever the organism studied; row order is not kept.

Genes (51): AGBL4, AGBL5, AIM2, ARRDC4, BRCA1, CYLD, DAPK1, DDX6, DDX60, DHX29, DHX58, FBXW7, G3BP1, HDAC3, HDAC6, IFI16, IFIH1, IRF1, KHSRP, KMT2E, LRRC25, MEX3C, NLRC5, PUM1, RBCK1, RIGI, RIOK3, RNF123, RNF125, RNF185, SEC14L1, SENP2, SENP7, STAT4, STUB1, TNFAIP3, TRIM13, TRIM25, TRIM38, TRIM40, TRIM65, TTLL4, TTLL6, UBD, USP14, USP15, USP21, USP3, USP4, ZC3H12A, ZCCHC3
Column: 12276_2019_Article_299.nxml--PRR
Caption: 1 (PP1) α/γ, which induces further K63-linked ubiquitination at this domain35,36. Casein kinase II (CK**2**)  Regulators for RNA and DNA virus PRRsRIG-ITRIM25RNF135/Riplet/REULUbe2D3/Ube2NCyclophilin AMEX3CUSP15HDAC6Caspase 12USP4PP1α/γWHIP-TRIM14-PPP6Cc-SrcTRIM38STAT4NegativeUSP3USP21Siglec-G/c-CblPKCα/βCK2CYLDCHIPRNF125LUBACUSP14MLL5TRIM40DAPK1SENP2Non-PTMsPACT14-3-3εZCCHC3DDX6La/SS-BFBXW7ZAPSIRF1DDX60KHSRPMCPIP1FAT10RIP-Caspase8NLRC5SEC14L1Atg5-Atg12A20LRRC25UbcH8MDA5TRIM65ARRDC4RIOK3DHX29HOIL1pOASLTRIM13Arl5BRNF123LGP2PUM1cGASTRIM14-USP14RNF185CCP5CCP6SENP7RINCK (TRIM41)TTLL4TTLL6AktHDAC3G3BP1Oasl2 (Mouse)Caspase-1Caspase-4/5/11Beclin-1IFI16ASC, procaspase-1BRCA1AIM2

Paper: PMC6906418
